Paper: PMC3310870
Gene lists read by software from the paper's tables and supplementary files (Rummagene). Names were converted to human gene symbols, whatever the organism studied; row order is not kept.

Column: pone.0033473.s001.xls-Sheet1-Gene_Symbol
Caption: 262 transcripts differentially expressed between patients and controls. These 262 transcripts are described in **table S1**  Full list of transcripts (N = 262) differentially expressed between patients and controls (p<0.05 and Fold Change>1.5). Columns show (from left to right): Affymetrix Probe Set ID; Gene Abbreviation; Chromosomal location; log-transformed ratio of gene expression patients/controls; significance (not corrected for multiple comparisons: see text methods).(XLS)  Click here for additional data file
Genes (181): NRROS CPEB4 RNGTT ASRGL1 FGD2 ESS2 SNX5 HOMER3 NKG7 DOCK4 THAP7 SASH1 CLEC12B ADGRG5 MS4A14 GBP3 ARMC7 GASK1B MEF2C AGTPBP1 SLC15A2 NQO1 ZNF804A PDK1 KLF12 ZBTB7B GZMA LIN7A SLC38A5 BASP1 AHSP KANK1 GNB1L ANKRD22 ADAM9 EIF3M CDC42 YPEL1 WASF1 PI4KA HK2 PRR5 GZMM CCL5 KLRD1 SAMD3 TMEM144 SLC25A1 TRIM59 ZDHHC8 NIBAN2 STAB1 NCALD SLC49A4 CRKL ISOC1 LPCAT2 NLRP12 FCRL1 THBD TBX21 MYO6 HP CD24 GK STXBP2 EIF5A2 KCNJ15 MAFG ZNF451 APOBEC3G ASAP1 BACH2 ECHDC1 SLC11A1 MOB3B COQ2 PPP2R2B TRMT2A TFE3 TBC1D7 S1PR5 PRF1 ACSL4 SLC2A5 NCR3 TLR4 PRSS23 DSC2 GPR84 CREB5 F2R ABCA1 PPM1F DRC2 CR1 OLIG1 DGCR8 PTGDR AGAP1 NAB2 COG8 KLRC3 ACVR2B TLE3 PIK3R3 WDFY3 RUBCNL GLCE UFD1 PYHIN1 DBT SNAP29 P2RX1 U2SURP PTPRE CLDN19 TXNRD2 ETV6 RBMS2 SLC25A37 AQP9 ZFYVE16 RAPGEF2 MXD1 MRPL40 EXOSC2 ZNF668 C19orf12 HES7 NAP1L5 CDK14 POMGNT2 SBK1 KLHL22 NSG1 ARL4C PRKCA SIRPB2 CXCL10 FAM13A NBPF3 HIRA CHAF1A HPSE CSF2RA COQ8A API5 COL5A3 STK36 FGD4 PARD6A PHLDB2 RORA VENTX ZNF83 ZNF333 CPT1A ZNF74 DENND6B RANBP1 FCRL2 RORC GBF1 TNFRSF8 ZNF677 RASGEF1A CD2 SMC2 C1orf21 HLA-DPB1 CHI3L2 KLHL14 SUSD4 CD53 PTPN4 PROK2 SENP6 FCRLA TNFRSF10C COMT
